Gene lists read by software from the paper's tables and supplementary files (Rummagene). Names were converted to human gene symbols, whatever the organism studied; row order is not kept.

Genes (5): C6 C5 C7 C4A C2
Column: ao4c05459.nxml-Table_5-atom; ao4c05459.nxml-Table_6-atom_1

Genes (6): C6 C7 C5 C2 C4A C3
Column: ao4c05459.nxml-Table_5-atom_1

Genes (6): C7 C6 C5 SUPT20H C4A C3
Column: ao4c05459.nxml-Table_6-atom

Genes (5): C6 C5 C4A C2 C3
Column: ao4c05459.nxml-Table_6-atom_2

Genes (5): C4A C6 C7 C9 C5
Column: ao4c05459.nxml-Table_7-D

Paper: PMC11525522
